Paper: PMC8113776
Gene lists read by software from the paper's tables and supplementary files (Rummagene). Names were converted to human gene symbols, whatever the organism studied; row order is not kept.

Column: fgene-12-663450.nxml--Gene
Caption: sarcomeric genes, such as TNNI3 (most common), TNNT2, MYH7, ACTC1, TPM1, MYL3, and MYL2, (**Table 8**)  List of common genes and patterns of inheritance associated with RCMBAG3DESFLNCMYBPC3MYH7MYL3MYOZ2MYPNTNNI3TNNT2TPM1
Genes (11): BAG3, DES, FLNC, MYBPC3, MYH7, MYL3, MYOZ2, MYPN, TNNI3, TNNT2, TPM1

Column: fgene-12-663450.nxml--Common_pathogenic_gene_variants_and_protein_product
Genes (5): FXN, GAA, GLA, LAMP2, PTPN11
